Paper: PMC11707911
Source: Rummagene, which extracts columns of genes from supplementary tables. Genes are given as human symbols even where the study used another organism, and not in the table's order.

Column: 40364_2024_717_MOESM3_ESM.docx-0-Marker
Genes (9): CD7, ANPEP, CD33, CD19, MME, PTPRC, KIT, NCAM1, CD34
